Paper: PMC13798251
Source: Rummagene, which extracts columns of genes from supplementary tables. Genes are given as human symbols even where the study used another organism, and not in the table's order.

Column: v1.xml-Table_1-Target_gene
Genes (8): ACVR1B, LIN28B, IRF2, MCL1, RAG1, SLC6A8, LILRB3, STAT1
